Gene lists read by software from the paper's tables and supplementary files (Rummagene). Names were converted to human gene symbols, whatever the organism studied; row order is not kept.

Genes (10): AHNAK2 CDH3 COL17A1 GPR87 KCNN4 LIPH MST1R RHBDL2 SLC2A1 STYK1
Column: 12967_2023_4702_MOESM7_ESM.docx-0-TABLE1_The_information_of_the_10_genes_in_Veen
Caption: significantly higher levels in PDAC tissues than adjacent areas in three GEO datasets [26]: GSE154**7**  Additional file 7: Table S1. The information of the 10 genes in Veen

Paper: PMC10664664
